Gene lists read by software from the paper's tables and supplementary files (Rummagene). Names were converted to human gene symbols, whatever the organism studied; row order is not kept.

Genes (10): S100A10, S100A11, S100A13, S100A14, S100A16, S100A2, S100A4, S100A6, S100A7, S100P
Column: medi-102-e32976.nxml-Table_1-Unnamed_0

Genes (20): S100A1, S100A10, S100A11, S100A12, S100A13, S100A14, S100A16, S100A2, S100A3, S100A4, S100A5, S100A6, S100A7, S100A7A, S100A8, S100A9, S100B, S100G, S100P, S100Z
Column: medi-102-e32976.nxml-Table_3-Unnamed_0

Paper: PMC11309628
